Source: Rummagene, which extracts columns of genes from supplementary tables. Genes are given as human symbols even where the study used another organism, and not in the table's order.

Genes (29): ADNP ADSL AHI1 ALDH5A1 ANKRD11 ARID1B ARX ASXL3 CACNA1C CDKL5 CHD2 CHD7 CNTNAP2 DHCR7 DYRK1A EHMT1 FMR1 HDAC4 KMT2A MECP2 NIPBL PTEN RAI1 SCN1A SYNGAP1 TSC1 TSC2 UBE3A VPS13B
Column: v1.xml-Table_1-Syndromic_ASDs

Genes (33): ASH1L ASXL3 CACNA1H CACNA2D3 CHD2 CHD8 CNTN4 CNTNAP2 CUL3 DEAF1 DSCAM DYRK1A GABRB3 GRIN2B GRIP1 KATNAL2 KDM5B KMT2A KMT2C KMT5B MED13L MET MYT1L NRXN1 POGZ PTCHD1 RELN SCN2A SETD5 SHANK2 SHANK3 SYNGAP1 TBR1
Column: v1.xml-Table_1-Unnamed_2

Paper: PMC4803542
